Paper: PMC12267430
Source: Rummagene, which extracts columns of genes from supplementary tables. Genes are given as human symbols even where the study used another organism, and not in the table's order.

Column: 41598_2025_Article_11545.nxml-Table_5-Target_gene
Genes (9): MMP9, BCL2L1, IKBKB, ALB, MMP2, STAT1, IL1B, ANXA5, JAK2
